Source: Rummagene, which extracts columns of genes from supplementary tables. Genes are given as human symbols even where the study used another organism, and not in the table's order.

Genes (6): TPM3, TPR, SQSTM1, IRF2BP2, MPRIP, ETV6
Column: v1.xml-Table_2-Fusion_Partner

Paper: PMC6132056
